Paper: PMC3698164
Gene lists read by software from the paper's tables and supplementary files (Rummagene). Names were converted to human gene symbols, whatever the organism studied; row order is not kept.

Column: 1478-811X-11-29.nxml--Unnamed_0
Caption: Green Supermix (Bio-Rad, Hercules, USA), 6 μM forward primer, 6 μM reverse primer (Table **2**)  Overview of primers used for qRT-PCR analysisACTA2CCL18CCL2CCL7CD14CD40CD68CLEC10ACOL1A1COL3A1GAPDHIL1BIL1R2IL6MMP1MMP14MMP2MMP3MRC1TAGLNTIMP1YWHAZ
Genes (11): CXCL8 IL6 CCL4 CXCL10 CCL5 CXCL9 FGF2 CCL3 CCL2 CCL18 IL15

Column: 1478-811X-11-29.nxml--Target_gene
Genes (22): TAGLN MRC1 CLEC10A IL1B MMP3 CCL7 ACTA2 GAPDH COL3A1 IL1R2 YWHAZ IL6 CD40 TIMP1 MMP2 MMP1 MMP14 CD14 CCL2 CCL18 COL1A1 CD68
